Paper: PMC10927779
Gene lists read by software from the paper's tables and supplementary files (Rummagene). Names were converted to human gene symbols, whatever the organism studied; row order is not kept.

Column: 401_2024_2706_MOESM1_ESM.xlsx-Table_of_Contents-Table_of_Contents
Genes (9): CRYBG1, ST7, ST13, MMP11, KLF6, SDCBP, CD82, ST14, DENND2B

Column: 401_2024_2706_MOESM1_ESM.xlsx-ST2_S5x_CSF_Olink_PD_vs_HC-Gene; 401_2024_2706_MOESM1_ESM.xlsx-ST3_S5x_plasma_Olink_PD_vs_HC-Gene; 401_2024_2706_MOESM1_ESM.xlsx-ST4_S5x_CSF_Olink_PD_vs_AD-Gene; 401_2024_2706_MOESM1_ESM.xlsx-ST5_S5x_plasma_Olink_PD_vs_AD-Gene
Genes (1073): PCOLCE, NPPC, REG1A, SRP14, RET, VSIG2, LRP1, NELL1, PILRB, ALPP, CLEC1B, YTHDF3, FGR, INPPL1, MSLN, PPP1R9B, FAM3B, ZBTB17, CD33, TYMP, CDHR5, MILR1, AGRP, INHBC, LEP, DCN, BST1, XCL1, TNFRSF19, SCARA5, PDGFRA, TNFSF11, ADGRE2, CD63, EIF4B, IL17RB, SLAMF8, TNFSF13B, FCRL3, IGFBP3, CRIP2, VEGFD, CETN2, TNFRSF11A, TIMP4, CLEC4G, ZBTB16, LIFR, PIK3AP1, CLEC5A, NOMO1, STC1, CXCL12, SEZ6L2, SNCG, ARTN, OMG, PLIN1, TP53, PVR, BACH1, MEPE, CD58, DEFB4A, SPP1, PODXL2, NID2, DDAH1, LRRN1, DCTPP1, DRAXIN, NRP1, PON3, LAG3, CXCL8, CD302, AXIN1, IL33, CDH3, DUSP3, CD69, WASF1, NECTIN2, DLL1, OMD, MET, CSF2RA, CRTAM, CLMP, PRSS27, APP, ACP6, ARNT, SPINK1, CCL18, CLEC10A, TNXB, IL15, CDON, LXN, PRTFDC1, PEAR1, ANXA4, PPM1B, TGFBR3, MIF, PSPN, GFRA2, EPHB6, IL17A, NFATC1, CGB3, IL17F, RNASE3, ST3GAL1, GLRX, SPRY2, ICAM2, PADI2, FCRL6, LYN, TCN2, ENG, TFPI, VEGFA, IKZF2, STAMBP, CCL5, TINAGL1, RBKS, TANK, GAL, RETN, LEPR, ENTPD5, CXCL13, TPSAB1, CD160, NQO2, WNT9A, ACE2, ATP6V1D, BAG6, MDGA1, MAP2K6, IL4, MANSC1, SIT1, IL32, EPHA10, GOPC, CALCA, ATG4A, IL1B, TNFSF13, KLB, PAM, PLXNB3, PAPPA, LILRB5, IL6R, CSNK1D, ILKAP, CPVL, VCAM1, NPTXR, CLEC4A, F7, ITGAV, THPO, PGLYRP1, PLA2G4A, MPO, IL13, CTSC, LILRB2, RFNG, S100A16, TEK, REG4, SIGLEC10, CLIP2, UNC5C, CNPY2, WFIKKN1, EDAR, RSPO1, TNFAIP8, ICAM3, CD83, SDC4, FLI1, ARHGAP1, APEX1, GDNF, CALCOCO1, SORCS2, ELOA, TSHB, FOLR3, CD84, ITGB7, IL6, CLUL1, DNAJB1, PTS, PFDN2, BCR, TPPP3, IGF1R, PRDX1, FBP1, S100P, CA12, DSG3, SPINT2, SMOC1, BOC, RGMA, PARP1, DPP6, AKT1S1, CLSTN1, TNFRSF1A, ALDH3A1, TGFA, PDCD1LG2, NF2, CA9, FXYD5, GP1BA, MCFD2, PDP1, TNNI3, LAIR2, EGLN1, TRIM21, HAVCR1, SCAMP3, THBS2, PRKRA, PFKM, IKBKG, SNAP29, NEFL, CRADD, LRIG1, CA1, CD4, CPB1, IMPA1, HPGDS, CCL16, FGFR2, MATN2, GZMA, ERBB4, TNR, TCL1A, IL20RA, PTPRJ, TNFRSF1B, FUT8, NDRG1, CST6, NCLN, PTPN1, ADA, CCL25, AMBP, CTRC, AMIGO2, DKK3, NPPB, FGFBP1, CD1C, CTF1, SLAMF7, CDNF, CHRDL2, IL10, TLR3, PROC, VWC2, CCN1, CARHSP1, PLXNA4, APOM, SRC, DPP10, TXLNA, KIT, ANGPTL4, ARHGAP25, TFF2, ITGA11, KLRD1, SPARCL1, GZMH, MLN, VAMP5, PCDH17, NPDC1, SNAP23, LILRA5, MESD, BCL2L11, SORT1, PPIB, FES, TNFRSF13C, CLEC7A, CKAP4, CXCL6, FKBP1B, ITGB2, CTSS, DCTN2, IGFBPL1, ANGPT2, CCL14, LAMP3, VWA1, IL7R, GLB1, PRSS2, NT5C3A, MOG, ABL1, MEP1B, EPO, PDCD1, CCL17, TBCB, WAS, VASH1, CLEC14A, TMSB10, LAT2, CA2, ICOSLG, PTPRM, VPS53, QDPR, ACAN, LTBR, SLITRK2, SEZ6L, TPMT, CRNN, TNF, STIP1, ANGPTL7, SH2B3, CCL27, TUBGCP5, ANXA10, VSIG4, CX3CL1, SMAD1, LYVE1, FURIN, COL4A1, TNFSF12, XPNPEP2, C2, HSPG2, TOP2B, ALDH1A1, ICAM1, FOLR1, AMN, FASLG, TMPRSS15, RTN4R, SFTPD, AHCY, SERPINA12, NUB1, SIGLEC1, ECE1, FLRT2, IL2RB, CCL13, NCAM1, ENTPD6, MEGF9, ADGRG2, EGFL7, GP6, SEMA4C, ROBO1, MFGE8, CD200, CPXM1, INPP1, CRIPTO, PLA2G10, DECR1, FCRLB, FOXO1, UBAC1, PTX3, CANT1, CCL4, CLEC1A, IDUA, VPS37A, TXNDC15, PEBP1, NUCB2, RASSF2, FKBP4, LSP1, ERP44, IRAK1, CAMKK1, CCL11, AOC1, TPP1, BRK1, TNFRSF12A, COL1A1, SELL, LAMA4, TNFRSF11B, CTSD, ROBO2, KYAT1, SCG2, SEMA3F, CTSV, OSMR, GKN1, IL12RB1, CLSPN, FABP2, ALCAM, ATP6V1F, C1QTNF1, PCSK9, ENO2, OSM, CA13, PMVK, MSMB, MMP7, PTH1R, DAPP1, PDGFC, SERPINB8, PRDX5, NCS1, FAP, FSTL3, SPON1, TGFBI, VSTM1, CLEC6A, VAT1, AIMP1, ADM, SSC4D, LYPD1, NTRK2, GCNT1, TMPRSS5, CNTN5, RRM2B, SCGB3A2, PSIP1, DIABLO, MAX, CLSTN2, FUS, KLK10, CRKL, CCL23, ROR1, HMBS, LAIR1, IL17C, ANXA1, CD40, CHIT1, IL4R, SCGB1A1, CPA2, PDGFRB, KLK11, FKBP5, CD300LG, SELP, CXCL10, CR2, PLXNB2, EIF5A, CA4, TNFRSF9, FHIT, IL5, CD2AP, DSG4, RSPO3, CA3, CES1, CNTN4, AOC3, CDH6, IGFBP6, MYOC, LILRB1, WASF3, LY75, TRIM5, GFRA3, GALNT10, ACTN4, AFP, KAZALD1, NFATC3, PTP4A1, RARRES1, THOP1, TAFA5, MAPT, CCL15, PI3, CLSTN3, AIFM1, GFER, DPP4, EPHA2, TACSTD2, EREG, LTA, PRTG, ATP6AP2, PLA2G7, PPY, RELT, HCLS1, CD46, USO1, STXBP3, FUCA1, ANPEP, IFNGR2, TNFRSF14, CHI3L1, GGT5, CDH2, SPINK5, CLEC4C, SULT2A1, SOD1, L1CAM, COL9A1, CD99L2, CD300E, TSLP, CD74, LGALS7, HSPB6, LTBP2, MB, PLXNB1, CTSF, LCN2, TNFRSF10A, CRH, IL10RB, CASP3, S100A4, NXPH1, HEXA, PTPRF, CCT5, IL2, ITGB6, SERPINA5, CASP2, NOTCH1, TIMD4, DPEP1, CADM3, FETUB, HAO1, PAG1, GALNT3, CALR, CXCL1, IQGAP2, CRHBP, CXCL9, NTF4, TDRKH, GLO1, MIA, EDA2R, SH2D1A, OPTC, KRT19, BCAN, CCL20, CXCL11, GPNMB, BLVRB, DAG1, PSMA1, LYAR, HTRA2, CPM, NCR1, SUMF2, STX8, PTPRS, PSMD9, ASAH2, GCG, CD164, MMP2, MSR1, CD274, SCARB2, SIRT5, ITGB1BP1, KLK12, TNFRSF10C, NAAA, CEACAM3, HLA-E, CERT1, GPC1, CES2, ERBB2, ENPP2, PODXL, SIGLEC7, TGM2, ITGB5, IRF9, LRP11, ASGR1, LHB, NECTIN4, SPON2, METAP1, CST3, ST6GAL1, FGF19, FCGR2A, VMO1, CDC27, LY9, APLP1, S100A12, STX16, KLK4, TIE1, FCRL5, NUDT5, LAP3, IL27, MERTK, CA5A, REN, KPNA1, LIF, CHL1, CD163, FADD, TPT1, KIRREL2, HAVCR2, DDC, CRTAC1, NAA10, PTPN6, ESM1, EZR, CDSN, HBQ1, CDCP1, ITGB1BP2, CTSH, ERBIN, TNFRSF10B, VCAN, MAD1L1, MANF, NGF, LYPD3, AARSD1, STX6, CD93, YES1, GUSB, MASP1, CRIM1, JCHAIN, KITLG, NBN, COCH, LAT, BST2, EPHB4, CDH17, EIF4G1, CD209, STK4, SCARF1, DNER, CGA, FCGR3B, SCARF2, IL12B, CAPG, PRELP, TFF3, PSG1, CEACAM1, GNLY, CD300LF, LPL, NBL1, CSF1, EFNA4, ADAM15, GPA33, IL10RA, GRN, CA6, IFNL1, C1QA, CNDP1, BCAM, PTK7, CXCL14, NTF3, ANG, LILRB4, IRAG2, ARSB, SERPINA7, FCAR, WFIKKN2, PLAUR, CD8A, PPP3R1, SCGN, CD28, XG, CCL7, EGF, NAMPT, HS3ST3B1, ANGPTL1, NOS3, RCOR1, MAP4K5, PAEP, MRC2, CD48, REG3A, KIR2DL3, GSAP, AREG, IFI30, S100A11, IRAK4, FAS, FOXO3, PHOSPHO1, HSD11B1, QPCT, PTN, CD59, COMP, CRISP2, WIF1, MAEA, IFNG, PARK7, ADGRG1, CD244, SULT1A1, CTSO, IL16, NTRK3, TNFRSF6B, DRG2, NCF2, FLT3, PXN, DAB2, TBL1X, SELPLG, KIFBP, TFPI2, TREML2, METRNL, NID1, CD5, SOD2, ING1, CLEC11A, PREB, WFDC2, VIM, VASN, HMOX1, PVALB, CD207, DGKZ, VEGFC, P4HB, JUN, FLT1, DLK1, GALNT7, MAGED1, PSME1, SLAMF1, HMOX2, TNFSF14, CD70, CBL, MBL2, CA14, PRSS8, ENPP7, GSTP1, NFKBIE, CST5, BTC, FCN2, CCL3, PAMR1, CCL8, ENAH, COMT, ERBB3, CDKN1A, IL17RA, ITGA5, IL13RA1, GAS6, TREM1, CEACAM8, PGF, EDIL3, TNFSF10, BID, AKR1B1, ARHGEF12, IL1R1, PRDX3, AXL, ITGA6, GH2, ESAM, ITGB1, ARSA, SIRT2, HDGF, CCL21, HGF, CD177, GAMT, MFAP5, CLEC4D, DEFA1, IL18, CBLN4, CD6, RGS8, CRX, UBE2F, NMNAT1, SERPINA9, B4GAT1, FOLR2, EGFR, FCER2, TF, BANK1, BTN3A2, MMP9, CXCL5, ACVRL1, CPE, CFC1, CNTN1, FKBP7, RIGI, UMOD, IFNLR1, SKAP1, ADAMTS13, CD27, SMOC2, CCL2, ITM2A, WWP2, DKKL1, AIF1, HEXIM1, RGMB, AZU1, DDR1, CNTNAP2, RNF31, CXCL16, CD200R1, ABHD14B, SERPINB6, RP2, CCL28, GHRL, ARG1, MMP10, CNTN2, NINJ1, MATN3, SLITRK6, GGA1, PLXDC1, IL36R, TRRAP, CD109, IL1RN, SCGB3A1, FLT4, LTA4H, CFHR5, GDF15, SELE, MGMT, IFNGR1, IGF2R, IGFBP1, DSC2, ITGAM, TIGAR, TNC, GBP2, PROK1, CD40LG, MYO9B, BAMBI, PRTN3, TNFRSF4, NRP2, CXADR, GRAP2, PLTP, HNMT, CPA1, F11, SOST, ANGPT1, ICA1, AGR2, NRTN, RARRES2, DPEP2, CD79B, SPINT1, PCDH1, ICAM4, SFTPA1, CD22, LAYN, AGR3, NADK, BIRC2, TYRO3, TXNDC5, TACC3, IGSF3, MARCO, TIMP1, GALNT2, SAA4, CD300C, NCAN, EFEMP1, USP8, PRCP, FRZB, CD38, CSTB, APBB1IP, RPS6KB1, FCRL1, DCTN1, PPP1R2, FABP4, CCL19, MMP12, HSP90B1, MVK, KLK6, CDH1, DCBLD2, SPINK4, SIRPB1, IGFBP7, FOSB, SFRP1, CRELD2, KLK13, CDH5, CTSZ, CCL24, B4GALT1, FGF2, SEMA7A, BGN, TGFBR2, SDC1, LACTB2, CEACAM5, IL1R2, CCDC80, METAP1D, CDH15, SPARC, COLEC12, PRDX6, DFFA, GZMB, IL17D, SRPK2, RAB6A, TNFRSF21, DPP7, CDHR2, PECAM1, NPM1, PAK4, ANXA11, SMPD1, TCL1B, JAM2, MMP3, PILRA, IL3RA, HS6ST1, RASA1, TRAF2, SIGLEC6, LGMN, CTSL, THBS4, PRKCQ, PON2, FAM3C, TNFRSF13B, NPY, IL7, ENTPD2, FABP9, COL18A1, SPOCK1, SCLY, HAGH, PRKAB1, ACAA1, ISLR2, KYNU, ANGPTL3

Column: 401_2024_2706_MOESM1_ESM.xlsx-ST8_PPMI_CSF_Olink_PD_vs_HC-gene; 401_2024_2706_MOESM1_ESM.xlsx-ST9_PPMI_CSF_Olink_Prodromal_PD-gene
Genes (1460): TINAGL1, SCGN, CLEC4D, TNFSF13, CTF1, CCL11, MAPT, NPTN, PEBP1, SIGLEC10, CANT1, RBP5, PRKCQ, FGFBP1, MMP10, CAPG, EGF, CDNF, XCL1, SORD, CA9, TREM2, HPGDS, LAT, MOG, FCRL5, SOD1, ANG, COPE, IGFBP2, TNFRSF13C, SLAMF6, FCAR, DAB2, IDS, CA12, TFPI, CLEC14A, BAG3, PI3, IL6ST, STK11, IL10RB, GALNT10, RP2, NUDC, TNFSF11, TRIM5, WAS, RETN, CRTAM, TNFRSF9, CNTN2, AGR2, PDP1, CD200, PARK7, ANXA11, NTRK3, KIFBP, ANXA3, PXN, IL20, LEFTY2, EPHB4, GSTA1, GALNT3, FCER2, EGLN1, APBB1IP, CEBPB, SMAD5, IDI2, LSM1, NCR1, VAMP5, GRPEL1, INPP1, PPM1A, PTPRS, LGALS4, PAG1, OBP2B, ATG4A, SCAMP3, PTX3, GPA33, APOH, ITGB6, CCN3, SEZ6L, CLUL1, SPARC, RTN4R, IL22RA1, IL18, NPTX1, NTF4, MPIG6B, EFNA1, PLAU, EFEMP1, ACAA1, S100A4, ATOX1, PRKRA, BAIAP2, RGMA, ATP6AP2, WARS1, TXNDC15, SEPTIN9, ECE1, TXNDC5, CD55, ALDH3A1, SPINK6, RGS8, CD27, TP53INP1, ANGPT1, CA6, SPINK1, FLRT2, TBL1X, SIGLEC5, REG3A, CDKN1A, MMP9, NDRG1, GPR37, NXPH1, CRADD, CD209, RRM2B, DDC, NFASC, NCAM1, KIT, BGN, VWF, FGF19, EPHX2, PRKAB1, SDC4, IL3RA, RILP, CNTN3, SESTD1, SCG3, SCG2, AGR3, CEACAM3, IL1B, LPO, ITGB1BP2, EDAR, ADGRB3, BPIFB1, C1QTNF1, TCL1B, MMP8, CD40, TBC1D5, CDC37, IFNG, NCLN, IL18RAP, LTBR, SUGT1, SPINT2, ZBTB16, AGRP, IRAK4, S100P, ULBP2, NOTCH1, PRKAR1A, C1QA, COX5B, CTSC, PRSS27, LGALS1, ADAMTS13, STK4, ASAH2, KIRREL2, F3, SOST, CRACR2A, NCK2, VASH1, ERBIN, AREG, IL19, THY1, CD164, ADGRE2, IGF2R, TANK, SCARB1, BAX, CXCL3, CFC1, ILKAP, SEMA4D, NFATC3, STX6, ACP5, VNN2, CCL18, CPA2, CXCL10, IL16, KLK1, ALDH1A1, CXCL5, LILRA5, CCL8, ARHGAP25, BTN3A2, PRTFDC1, IL32, FOLR2, TRAF2, PILRB, CDH2, LRRC25, PDGFC, TMPRSS15, SKAP1, ANGPT2, GOLM2, ATP6V1F, GDF2, CCL19, SHMT1, RTBDN, SDC1, CXCL16, SPP1, IGFBP4, LTA4H, MAGED1, HYAL1, PLPBP, ADAMTS15, CCL25, IL6R, CERT1, SERPINB8, LGALS9, MMP12, LILRB1, GAL, TNF, TGFBR3, DKKL1, MPI, NCS1, CD276, DOK2, PLXNB2, GFRA3, TGFB1, CXADR, PQBP1, GH1, MERTK, DTX3, FAM3B, CNPY2, DKK1, EBAG9, CRHR1, FABP4, RELT, COL18A1, VAT1, BCR, TEK, KIR3DL1, CPPED1, ARTN, FKBP4, LY96, CTRB1, USP8, CBLN4, COL4A1, CDON, AFP, IGFBPL1, ST3GAL1, CIAPIN1, GNE, FABP6, FLI1, PON2, CA1, FLT1, HMOX1, HSPB6, KLRD1, EPHA1, EPHA10, IL2RB, PRL, CHRDL1, CST7, HAVCR2, BACH1, ITGA5, FHIT, HAVCR1, PLTP, GYS1, ICAM1, SPON2, ACAN, SIT1, CD83, NEFL, IMPA1, TFPI2, PARP1, IGFBP6, OSM, CPXM1, DNAJA2, LGMN, CD34, WFIKKN2, CDCP1, CCL7, CLEC6A, CEP85, IVD, TNFRSF21, CLC, GFER, ATP5IF1, TNFRSF13B, HGS, SPINK5, GMPR, NPTXR, LY6D, ANGPTL7, SMOC1, SSB, GDNF, NOS3, GPC5, CTSZ, MB, LYPD1, FABP9, TXLNA, TNFAIP8, DLK1, CD2AP, CA13, TSHB, MZB1, FRZB, UBAC1, LCN2, CRISP2, HBEGF, TCL1A, SNX9, PPP1R9B, TBCC, TNFRSF10C, THBS4, DCN, FUT8, TRIAP1, EIF4G1, HBQ1, ODAM, CSF1, FES, GH2, KLRB1, PSME1, LDLR, ENG, CCL26, WASF3, GRN, TNFRSF10A, ADAM15, CST3, FCN2, CLEC4A, IL12RB1, DSG3, DCXR, CHIT1, CHRDL2, TIMP3, FGF5, NGF, NRP1, CCN5, VEGFA, CNTN5, GPNMB, OXT, RNASE3, CD274, CHMP1A, NRCAM, NINJ1, NCAN, WFDC12, SELPLG, GAS6, THBD, DNAJB8, IGSF3, HSPA1A, CXCL8, TMSB10, RNF41, CRX, TIMP4, TNFRSF4, WASF1, IL17RA, CASP2, CDHR5, SMPDL3A, ITM2A, CLSPN, MCAM, SLC27A4, HEBP1, IL15RA, REN, SFRP1, PLA2G2A, SOD2, SUSD2, LTBP2, CD6, SH2B3, EZR, ENPP2, KLK6, CARHSP1, GHRL, PCDH17, DCTN1, PLAUR, SNCG, PSG1, IL12A, CTSF, GLOD4, LRRN1, TIE1, PRCP, AXL, SNAP29, TMPRSS5, ACTA2, MZT1, PLA2G10, PLA2G7, SRC, ACY1, MAP4K5, IFNLR1, ST6GAL1, OPTC, OMD, KLK13, IL18R1, LILRB2, ACOX1, STC1, IL13, DPP6, MUC16, LBR, DBNL, MET, GCNT1, PADI2, VMO1, THPO, SFTPA2, PGLYRP1, PCSK9, NID1, SERPINB1, CCL3, ENTPD2, CHAC2, LAMA4, CCL16, TSLP, ABL1, IL36R, MTPN, CDC27, BMP6, TJAP1, NFATC1, CD200R1, LIFR, IL33R, LGALS7, GFRA1, CCL22, FKBP1B, PTEN, GGH, PSME2, ICAM2, ANKRD54, ANGPTL4, DAG1, FBP1, DAPP1, CES2, VSTM2L, CLEC7A, GFAP, CPM, COMT, VPS37A, PLA2G15, PLIN1, DBI, KLK10, BOC, DARS1, MMP7, MMP13, FAP, HTRA2, WNT9A, LYAR, PCOLCE, HAGH, NRTN, TXNRD1, STK24, TREML2, PLAT, BMP4, FGF2, FGFR2, KLK8, FSTL3, ESM1, STAT5B, CD28, LRP11, ICOSLG, IL17C, NBL1, IL2RA, IL17F, THBS2, CXCL14, XPNPEP2, CCL20, MMP1, FGR, CRTAC1, ITGB2, CCL14, PTPRN2, BCAM, POLR2F, CA4, AGRN, SIAE, TIMD4, CC2D1A, PBLD, CXCL17, DDAH1, RSPO1, ASGR1, EIF4B, SIGLEC15, CREG1, PVR, CD59, CTSS, MGLL, RUVBL1, IL12B, NT5E, SIGLEC1, TNC, DRAXIN, TNFRSF11A, GZMH, GGT5, EREG, PTN, MEPE, NTF3, SLC39A14, DPY30, EPO, XG, ITGB7, PNPT1, FUS, PIK3AP1, CXCL11, LAT2, PLXNB3, IL17A, MAX, CCDC80, CEP164, NAAA, FLT3LG, GLT8D2, CBLIF, TRIM21, AKR1C4, SIRT2, NMNAT1, DGKZ, SELE, CD99L2, FCRL1, PILRA, GUCA2A, CEACAM5, CLTA, MFAP3, SULT1A1, TFF3, RCOR1, NPPC, LILRB4, PPCDC, NSFL1C, CPVL, P4HB, ENTPD6, SERPINA12, ANGPTL2, ACVRL1, SH2D1A, TNFRSF6B, DPP10, IL33, CD177, PROK1, PAK4, SEMA7A, CD4, SLC16A1, GUSB, AMBN, PDLIM7, FXN, NECTIN4, CEACAM1, APEX1, REG1A, PKLR, CALCOCO1, SERPINB5, CD207, CTSO, CD109, WFIKKN1, SCARB2, DNER, MSLN, FST, DFFA, PROC, ADCYAP1R1, RGMB, TSPAN1, PSPN, LBP, SCLY, GNLY, CCL24, HSP90B1, CNTN4, CLEC4C, USO1, FABP5, AZU1, GLB1, ADH4, TFF2, NECTIN2, COL6A3, TACC3, FIS1, PIGR, CDHR2, REG4, PVALB, KYAT1, EGFR, RAB6B, MPHOSPH8, HCLS1, CAMKK1, DSC2, PRDX1, BST1, DLL1, DIABLO, CCL4, CD46, ACP6, NFKBIE, LILRA2, FUCA1, TIGAR, AKT1S1, LACTB2, ERBB4, CGA, FMR1, CLIP2, NT5C3A, PFDN2, PDCD1, PDGFB, NAMPT, ICA1, KLK4, SPOCK1, CALB2, ERBB2, CDSN, PRTG, CD48, TPPP3, MANF, CD14, RAD23B, SF3B4, CDH6, TAFA5, CDH1, PSRC1, ITIH3, MAP3K5, TPP1, CCL27, C2CD2L, GP1BA, ANXA10, MASP1, GSAP, TIA1, TNFRSF14, EPHA2, IGF1R, PPP1R2, ADGRE5, CRNN, CD300C, MEP1B, PRTN3, LGALS8, TYRO3, GALNT2, GLO1, FUT3, SMPD1, METAP1D, ANXA5, BTN2A1, HNRNPK, ADM, VSTM1, RASSF2, RARRES2, HS3ST3B1, SULT2A1, STX8, MFGE8, KDR, CD99, KYNU, KCNIP4, DCTN2, NELL1, F2R, CTSV, LSP1, MEGF10, VSIR, SUSD1, IRAG2, HSPB1, SMAD1, ART3, AOC3, C2, EDIL3, PPY, CTSH, PLXDC1, CRIM1, TNFSF12, CD33, ITGB1BP1, YTHDF3, BSG, SEMA3F, ADAM8, SLAMF7, AIFM1, PAMR1, ADGRG2, TNFRSF1B, CES1, IKZF2, PLXNA4, STAMBP, GSTA3, WIF1, SERPINB6, KLB, CLEC5A, CSF2RA, MATN2, STXBP3, SCGB3A2, GHRHR, PAPPA, RSPO3, TP53, COMP, TYMP, CD5, ENO1, CALB1, NOS1, MME, MMP3, TNFRSF12A, GKN1, VASN, MITD1, NME3, LILRB5, CNDP1, HYOU1, CSF3, FCRL3, SNAP23, LHB, CA14, GZMB, AXIN1, TBC1D23, ISM1, CLEC1A, CLPP, HSD11B1, AKT3, IL4, NRP2, NPDC1, ADA2, AMY2B, RANGAP1, MYOC, LPL, IL18BP, BID, DPEP1, IL1RN, NADK, ARHGEF12, STX16, LPCAT2, ATP5PO, AOC1, CD163, S100A11, DSG4, CLEC4G, MIF, CD79B, RRM2, VTA1, VWC2, NID2, COLEC12, MEGF9, CEACAM8, ANXA4, ARG1, CGREF1, CRHBP, IL1R2, RBP2, CDHR1, IL6, SIRT5, MILR1, CCT5, COL9A1, CA3, CD8A, FGF21, FEN1, IQGAP2, ADAMTS16, IL34, CA2, AMFR, CD69, ISLR2, PDGFA, YES1, MAP2K6, ROBO2, CR2, TNFSF13B, PTGDS, ANGPTL3, LYN, HARS1, LEPR, FGF23, AGXT, ITGAV, BIRC2, IGFBP1, LYPD8, SSC4D, LHPP, QDPR, SSC5D, MSR1, IL24, LAIR1, AMY2A, OMG, NELL2, CRLF1, CEACAM21, ELOA, ERBB3, BTC, INPPL1, ITGB5, DEFA1, DPT, C4BPB, RASA1, PRDX5, FOXO1, CCL13, CPB1, APP, FAS, PMVK, PAEP, CCL17, FOLR3, EDA2R, SETMAR, CALCA, SRPK2, CSTB, SLC39A5, CD38, CASP3, GPKOW, FXYD5, ADAMTS8, IFNL1, SPRY2, MATN3, HS6ST1, VWA1, GFRA2, PRSS8, KIR2DL3, INHBC, PSMA1, MARCO, APRT, IL17RB, LIF, PDCD5, RAB37, MUC13, IGSF8, L1CAM, MAPK9, ALPP, PLIN3, CLSTN2, C19orf12, CDH3, FCGR2A, FOLR1, PPME1, CCL15, GP2, CNTN1, EGFL7, IPCEF1, CASP1, CD74, ERP44, TNFSF10, ING1, EIF4EBP1, CD300LG, SPINK4, SCARA5, CCL21, DCTPP1, COL1A1, CASP10, ACE2, FETUB, TFF1, MICB, PRDX3, ENAH, IRAK1, SCARF1, RIGI, ANGPTL1, DSG2, LAYN, HDGF, VSIG4, BCAN, CA11, PCDH1, LXN, CTRC, MED18, FADD, MDGA1, CNTNAP2, IL20RA, APLP1, IL5, NBN, IL5RA, TACSTD2, DNPH1, CDH5, TGFBR2, DCTN6, OLR1, IL7, SCRN1, BRK1, HGF, ICAM4, PADI4, SCP2, EPHB6, JCHAIN, NOMO1, NCF2, FASLG, AMIGO2, SIGLEC9, PRDX6, CCN2, OGFR, SERPINA11, SLITRK2, MYO9B, NCAM2, HK2, GSTP1, WFDC2, SORT1, JUN, CCN4, OSMR, LAP3, MANSC1, PODXL, ALCAM, THOP1, PPP1R12A, ARNT, TPT1, PLA2G1B, IGFBP3, MVK, SELP, PNLIPRP2, PIK3IP1, CDH15, AHCY, CD63, ICAM3, IL13RA1, SERPINA9, ARHGAP1, GGA1, KITLG, AIF1, GPC1, CHL1, GDF15, KRT18, CCN1, CRKL, CORO1A, MLN, S100A12, CXCL9, HSPG2, CTSL, CHGB, ATF2, RABGAP1L, CXCL1, LAMP3, RHOC, NTRK2, BAMBI, CRIP2, MSRA, ZBTB17, FYB1, GALNT7, IGFBP7, EBI3, SIGLEC6, LYPD3, SLAMF8, ARSB, TCN2, PLA2G4A, SMOC2, MIA, GCG, LRIG1, ADAM23, SEMA4C, KLK12, AMN, FCRLB, KEL, LRP1, STIP1, MPO, CLPS, F9, HEXIM1, TST, MFAP5, BIN2, EPCAM, GP6, CASP8, CX3CL1, GFOD2, LTO1, SAMD9L, CXCL12, LY9, CD84, PSMG3, FKBP7, IL10, SLAMF1, ROR1, CRH, CRIPTO, GGT1, NUDT5, VPS53, F7, CD302, HNMT, ITGAM, FABP1, HMOX2, PFKFB2, SMARCA2, FCGR2B, CD93, ADGRG1, PTPN6, JAM2, RAB6A, CDH17, ATP6V1D, ESAM, FKBP5, TNXB, EIF5A, NPY, PTPRF, EFNA4, PDGFRA, LAMP2, SIGLEC7, AK1, TDRKH, PON3, CD1C, STX4, CLMP, FURIN, MCFD2, F11R, IL4R, AHSP, ITGA11, CD244, DPEP2, CXCL6, SCARF2, ADA, SUMF2, MAEA, VEGFC, KRT5, GRAP2, PTK7, PODXL2, ATXN10, GRK5, MDK, BANK1, RET, LTA, ADAM22, CD22, SERPINE1, GBP2, AGER, LTBP3, PM20D1, MAVS, MSMB, CKMT1A, AKR1B1, CTSD, SEZ6L2, ABHD14B, REG1B, TNFRSF1A, UMOD, DUOX2, KAZALD1, AMBP, B4GALT1, CCL23, VCAM1, CNST, ENTPD5, TARBP2, HPCAL1, UXS1, RWDD1, TNR, METAP1, SERPINB9, FMNL1, PDCD1LG2, DNAJB1, LGALS3, FABP2, APOM, BAG6, VIM, TNFRSF11B, NOTCH3, VCAN, CLEC11A, CCL5, CST5, ICAM5, SCGB1A1, QPCT, TGM2, DPP7, B4GAT1, IL7R, XRCC4, TLR3, CCL2, HAO1, FCRL2, IDUA, BST2, IKBKG, ITGB1, FOXO3, CD160, IL11, KRT14, HMBS, PTPN1, IL2, CXCL13, CHI3L1, CRELD2, FCGR3B, GLRX, GOPC, CD300LF, MNDA, TBC1D17, PTPRM, CEP43, BCL2L11, PSIP1, DCBLD2, CLSTN1, TNFRSF19, ENPP7, TNFRSF8, ENO2, ENPP5, KLK11, SLIT2, FLT4, CA5A, WWP2, SKAP2, PREB, STC2, PTS, DECR1, CNPY4, FAM3C, TIMP1, PSMD9, TGFBI, PTH1R, BLMH, SPINT1, DPP4, CEP20, OSCAR, CLEC1B, NPM1, SFTPD, PPP3R1, SLITRK6, PHOSPHO1, DNMBP, PDGFRB, NUB1, TPMT, TFRC, TNFRSF10B, CD70, TNFSF14, RABEPK, MGMT, DDR1, SPON1, CD58, CETN2, S100A16, MESD, KRT19, IL1A, SPARCL1, CES3, PRSS2, CPA1, CCS, MAD1L1, PDCD6, PGF, GZMA, CLEC10A, RBKS, CST6, FOSB, PAM, RARRES1, OGN, CDKN2D, LAIR2, SFTPA1, ROBO1, MRPL46, KLK14, DUSP3, ITGA6, LAG3, NDUFS6, SRP14, IL1R1, PECAM1, MSTN, IL17D, CHEK2, CELA3A, SORCS2, FCRL6, ARID4B, PPIB, GBP4, VEGFD, CPE, IL10RA, VTCN1, ARSA, DKK3, IL1RAP, RNASET2, IFNGR1, NPPB, CTSB, TBCB, METAP2, LEP, CD300E, FLT3, BLVRB, NUCB2, TNNI3, CCL28, TGFA, PRELP, LRPAP1, CD40LG, PEAR1, CKAP4, DKK4, NUDT2, SIRPA, EPS8L2, DRG2, SIRPB1, LY75, AARSD1, IL15, DEFB4A, ACTN4, TPSAB1, IFNGR2, ANPEP

Column: 401_2024_2706_MOESM1_ESM.xlsx-ST10_PPMI_plasma_Olink_PD_vs_HC-gene; 401_2024_2706_MOESM1_ESM.xlsx-ST11_PPMI_plasma_Olink_Prodroma-gene
Genes (1458): CCT5, TSPAN1, KRT18, LILRB2, ANGPTL3, SEPTIN9, FLT3LG, FOXO1, PRDX5, IGFBP7, FYB1, IVD, LTBR, DPP10, CDC27, PAMR1, VASN, PTH1R, CD34, CEBPB, NPPB, VNN2, CCL7, TBL1X, RUVBL1, FXN, ENPP2, GH2, CA11, HYOU1, PIGR, TPP1, MAPT, IDI2, TNR, VEGFD, NFKBIE, DBNL, SIRT5, CD74, PM20D1, SPINT1, CTRB1, NCAN, CHRDL1, CD300LF, ATP5IF1, APOH, TANK, CA12, VSTM1, ECE1, SETMAR, GH1, TNFSF10, CCL13, MSRA, FAS, CASP2, TNXB, GNE, PRTG, HAVCR2, VCAM1, NINJ1, COMP, ABHD14B, CLEC11A, HARS1, SCARF2, IL5RA, EIF5A, IFNL1, GLRX, LTO1, FKBP1B, CRH, IL1R2, COX5B, CXCL14, AREG, STK11, LRPAP1, LILRB4, SEMA4C, IL1RN, SNX9, ANXA3, TFPI, CNTN4, CD40, CEACAM21, USO1, F9, NRP1, SDC4, OXT, EPHA10, CA3, SLIT2, SPON2, YTHDF3, BST2, PLXNA4, CTSZ, IGFBP2, PPP1R2, ARNT, APBB1IP, DNAJA2, KLK14, NTF4, PDP1, TMPRSS5, ENTPD6, IMPA1, NAAA, VCAN, PPP1R12A, MMP13, IL1B, NPY, GPA33, ICAM4, ANGPT2, HS6ST1, CCL17, SCGN, SSC4D, SMPDL3A, IRAG2, LTBP3, SH2B3, MPHOSPH8, STX8, NID2, EDA2R, LILRA5, FLT1, TBCB, CRIP2, TRIAP1, ITIH3, TREML2, MMP3, PRSS2, NPPC, RAB37, FABP2, MPIG6B, RRM2, HPCAL1, IL17D, NUDC, CGREF1, MSMB, ALPP, BMP6, CRKL, FUS, CTSV, REG4, CCL21, KIRREL2, PRKRA, HEBP1, LHPP, CXCL3, RAB6A, SIRPA, CD28, LHB, EIF4EBP1, AFP, MILR1, INPPL1, UBAC1, SPINK6, ATP6V1F, AMBP, RNASE3, KCNIP4, AGXT, KLK1, CD79B, LAT, SIGLEC15, POLR2F, NCF2, SIAE, SFTPD, IFNLR1, LEP, ENTPD2, P4HB, IGF1R, CXCL5, IL2, TNFRSF4, CEACAM5, FGFBP1, PTX3, TST, FOSB, SCARB1, SRPK2, MANSC1, PLXNB3, ESAM, SCG2, CPM, CCN1, ITGAM, PLTP, CLSPN, OGFR, PSG1, ALDH3A1, MAD1L1, CCL27, FETUB, COL18A1, SERPINB9, FCGR2B, FEN1, GLO1, SPRY2, CCL4, CDON, SNCG, VWA1, RHOC, SERPINB8, EPHA1, PECAM1, TNFRSF21, PDGFC, MMP12, FASLG, FCGR3B, WFDC12, SERPINB1, PEBP1, SIGLEC5, SORD, ALDH1A1, LAYN, ACTA2, TNFRSF12A, CCL18, ABL1, SH2D1A, PKLR, CPPED1, LDLR, CDH3, SCRN1, BMP4, CRTAM, PDGFRB, CREG1, FUCA1, FABP5, LGALS4, CD274, SMOC2, TNNI3, PQBP1, CDH5, MAEA, ERBB2, CLEC1A, RIGI, PTPRS, CLEC4D, IL18, GCG, LYPD3, ERBB3, REG1B, LPL, PROK1, THBS2, CLC, TNFRSF9, SELP, EIF4B, AKR1C4, CSF2RA, OSCAR, PSRC1, IDUA, CASP10, MUC13, TGFA, MEGF10, CEACAM1, ST3GAL1, SERPINB6, PDCD1LG2, DTX3, LIFR, SMAD5, CTSS, EGFL7, NCK2, GZMH, CD63, GSTA3, JCHAIN, CLEC7A, HNRNPK, EIF4G1, IFNG, ITGB7, GBP4, PRKAB1, DNAJB8, CD99, ITGB2, ING1, CA4, MUC16, TXNDC15, MICB, CCL19, CXCL1, SMPD1, CEP85, VASH1, NFATC3, ANG, VEGFA, PRELP, TNFSF13B, ASAH2, TARBP2, HNMT, ART3, PSPN, LTA4H, ITGA6, CRELD2, MDGA1, GFAP, CTSL, SCG3, VEGFC, LRRN1, GOPC, CDH2, CD55, METAP2, LILRB1, GFOD2, DKKL1, VIM, CCL22, C1QA, MMP8, CD200, KRT5, DBI, RGMA, EFNA4, SIGLEC6, MITD1, ARSB, ASGR1, TAFA5, IL4R, GALNT10, DPP7, WNT9A, PHOSPHO1, GRN, DAB2, LSM1, HMBS, CKMT1A, LGALS9, IL12A, CALB1, PTPRN2, HSD11B1, KIR3DL1, XPNPEP2, CD99L2, WFDC2, GLOD4, CHRDL2, MSLN, IKBKG, CD207, LAIR1, DEFA1, HPGDS, GPC1, STC2, RGMB, KRT19, ANXA10, ADAMTS16, LSP1, CRADD, B4GAT1, GDF2, CLEC4A, FGF5, MSTN, IL36R, TMSB10, ALCAM, SCARF1, ICAM2, RNF41, LY9, TP53INP1, BCR, ATP5PO, UXS1, BCAN, CHGB, CRTAC1, KIT, RET, IL33, CCL20, AGRN, PCSK9, AZU1, PAEP, HCLS1, LILRA2, ADAM8, HAGH, DSG4, ANGPTL2, SPINK1, TNFRSF1A, MESD, KRT14, BTN2A1, TNFRSF6B, ADM, FURIN, PLAU, SELPLG, PTPN1, IL17C, PARK7, CC2D1A, DNPH1, CXCL8, AK1, DLL1, CST5, QPCT, ADAMTS13, STAT5B, ATP6V1D, C19orf12, EFEMP1, CDKN1A, GMPR, PARP1, PREB, CD69, IL18RAP, PLAT, IL20RA, OLR1, IL32, BPIFB1, GPC5, SNAP29, TBC1D23, MAPK9, IL22RA1, PSMA1, TFRC, RILP, GP1BA, IL34, SCARA5, KITLG, BLVRB, RRM2B, XCL1, ANGPTL1, APLP1, LAT2, AMY2B, PSMG3, DSC2, CD2AP, HEXIM1, NPTXR, SUSD2, CCL16, GLT8D2, ENPP7, TEK, RSPO3, IL3RA, TREM2, TCL1B, SNAP23, FCRL1, NDUFS6, CD300C, ODAM, EGF, NEFL, TGFBI, VAMP5, NBL1, VSIG4, CD38, VPS37A, CTF1, CD14, PPP3R1, IGSF3, FOLR2, PADI4, FABP6, C1QTNF1, THY1, CEP43, CCL28, CA13, PLIN3, FLT4, ANKRD54, NUDT2, ADGRG2, RAD23B, TIE1, STX16, FABP9, SOST, ITGB6, SESTD1, CLIP2, SEMA4D, TDRKH, KIFBP, SDC1, PON2, LY6D, CRHR1, FGF23, MIF, PIK3IP1, NTRK3, WARS1, USP8, CA9, TBCC, DUSP3, ANGPTL4, SEZ6L, AGER, IFNGR2, PIK3AP1, CD59, CRNN, MSR1, S100A16, TFF3, MARCO, IL15, LYPD8, IRAK1, ACAA1, TRIM5, GCNT1, APRT, TACSTD2, GBP2, XG, SIRPB1, BCAM, SUGT1, PXN, PI3, IL2RB, CRIPTO, PLAUR, SPOCK1, NRTN, DCTN1, ARID4B, NTF3, TNC, MMP1, PPY, CCN2, PLA2G2A, HGF, TIMP3, TRAF2, CPVL, CR2, ERBB4, LTBP2, REG3A, MMP10, PVALB, FGFR2, TCN2, ADH4, RABGAP1L, IL6, MASP1, PEAR1, DCTN6, NID1, IGFBP4, NMNAT1, MANF, RASA1, CXADR, SCP2, MZT1, NBN, ANXA4, SLC39A14, AOC1, SULT1A1, BAG3, IL17RB, ADAMTS8, FKBP4, TNFRSF10B, FHIT, MERTK, CCL8, PODXL, C2CD2L, CD83, TXNRD1, ITGB1BP1, MAP2K6, FGF19, AMN, NCS1, FCGR2A, SCLY, GSAP, LGALS3, BAX, CALCA, GALNT3, NOS1, IGFBP6, NPM1, FCRLB, PCOLCE, SFTPA1, PGLYRP1, GFRA3, ATOX1, RASSF2, CTSF, PNPT1, SRP14, CST7, PTPRM, FCER2, LPCAT2, ITGA11, LBR, OPTC, CDC37, GLB1, PRKAR1A, DRG2, SEMA7A, HMOX1, NCAM2, TBC1D5, IGFBPL1, TP53, CASP8, CALB2, VWC2, GHRL, HBEGF, LAP3, ICAM1, MPI, PILRA, CEACAM8, GFRA2, CHAC2, F11R, EREG, JUN, ATXN10, S100A11, SIGLEC1, VPS53, KLRD1, HDGF, SOD1, FAM3C, PCDH17, CRACR2A, ENO1, GHRHR, HSPB6, F7, EFNA1, CNPY2, IL20, SUSD1, ITGB1, FUT8, TPSAB1, HSP90B1, DDAH1, IGSF8, EGFR, SLC16A1, GP2, BCL2L11, HBQ1, RSPO1, FMNL1, MYO9B, WASF3, ESM1, STAMBP, CDNF, GPR37, TNFSF12, FRZB, SF3B4, FUT3, LRRC25, TIA1, MATN3, ENO2, TIMP1, FCRL2, FABP1, TGFBR3, LILRB5, SELE, SOD2, TXNDC5, CCL2, CASP1, CD177, DPT, FAM3B, PRDX6, DRAXIN, NOTCH3, C2, MAP3K5, LGALS8, TNFRSF8, IL1A, TYRO3, VMO1, CEP164, DCXR, DSG2, PTPN6, FABP4, CCL14, ANXA11, LAMP2, TNFRSF13C, PADI2, FLI1, NT5C3A, IL18BP, ELOA, IRAK4, PTEN, AXIN1, HSPB1, CA6, EDAR, CHMP1A, ADAMTS15, CST6, DKK1, PPM1A, ENG, COLEC12, SAMD9L, TCL1A, ACVRL1, RARRES1, PLA2G10, CFC1, ICAM3, CD276, TFPI2, ACTN4, SERPINA9, LYPD1, DOK2, KLK4, ARTN, DEFB4A, IL6ST, NCLN, FMR1, EPHX2, PTPRF, SIGLEC10, INHBC, DCBLD2, IQGAP2, KIR2DL3, TNFRSF19, CD48, EBI3, SEMA3F, NELL2, EPO, CNDP1, ITGAV, CNTN5, LAMA4, TNFSF14, SLITRK6, BAIAP2, CHL1, CKAP4, GAL, HK2, CCN4, LAG3, CALCOCO1, COL9A1, ENTPD5, CARHSP1, WAS, GNLY, S100P, DGKZ, IL5, PLA2G7, RANGAP1, ISM1, LTA, ROBO2, MDK, SPON1, ADAM22, ATF2, LGALS1, BIRC2, DNAJB1, SHMT1, MCFD2, FKBP7, NUCB2, CHI3L1, SLAMF1, CLEC4G, L1CAM, TPPP3, TINAGL1, PFKFB2, TNFRSF13B, FOLR1, CX3CL1, ATP6AP2, AGR2, CTSB, GALNT7, AMBN, SLAMF7, PLXNB2, AIF1, NPTN, PDGFB, NPTX1, OMG, NT5E, PDCD6, FGF2, SLAMF8, ADAM23, HMOX2, PSMD9, CLEC5A, VWF, CAPG, FCAR, KYAT1, DDC, KAZALD1, STC1, SCARB2, PODXL2, DPEP2, CD8A, GALNT2, TNFRSF11B, SERPINA11, CD70, THBS4, PLA2G4A, NCAM1, TGFBR2, CLEC4C, IL15RA, PPME1, F2R, IL16, MNDA, CD22, ACOX1, KLK10, CD33, ADA2, FBP1, ADGRG1, CERT1, MME, ARSA, NFASC, CTRC, ISLR2, CD6, PSME1, ACP6, ADGRE2, TNFSF11, RAB6B, RGS8, BACH1, FKBP5, TMPRSS15, PILRB, IL10RB, SFTPA2, IL17F, APP, PMVK, CD4, AARSD1, THOP1, ACP5, CD1C, PAK4, NADK, LGALS7, CXCL9, DPY30, CPE, KLK11, TNF, CD300E, SPINK4, LACTB2, FOXO3, CDH15, CD40LG, FCRL5, FSTL3, PLIN1, LRP1, PRTN3, AKT1S1, RELT, CXCL16, CDHR5, COL4A1, CCL5, MGLL, LEPR, SMARCA2, GRAP2, CLEC1B, CD58, ERP44, CTSO, BIN2, NRCAM, FIS1, SKAP2, PDLIM7, RCOR1, DIABLO, RBP5, CD164, CST3, GSTP1, TRIM21, CXCL10, CCN5, CBLN4, PRDX3, CCL24, SORT1, PLXDC1, YES1, UMOD, HGS, CPA1, GSTA1, TNFRSF1B, AIFM1, SIT1, CD27, LXN, SRC, LIF, REG1A, CLTA, NGF, AMFR, DCTPP1, CTSC, BSG, OSMR, ILKAP, SLC39A5, PTGDS, BTN3A2, TIMP4, DDR1, CXCL11, CSF1, TNFRSF14, CA2, LY75, PSME2, BRK1, TNFRSF10A, SCGB3A2, GUSB, SERPINE1, CXCL13, MLN, S100A12, CD93, DFFA, JAM2, ICOSLG, THBD, KLK6, CASP3, SFRP1, MAGED1, REN, MEP1B, VSIR, CNPY4, CRX, FLRT2, AKR1B1, MET, CPXM1, IGFBP1, RETN, CRIM1, OGN, THPO, TLR3, DLK1, TJAP1, ADA, LPO, CES1, PPIB, COL6A3, VTCN1, INPP1, SPARC, DAG1, FES, ARG1, LCN2, MATN2, SPARCL1, MIA, CES3, CDCP1, GDF15, GZMA, LRIG1, BAG6, DKK4, AGRP, CSF3, LAMP3, BTC, STX4, CLMP, MMP9, WWP2, PRCP, CD160, FGR, CNST, RWDD1, DARS1, PSIP1, B4GALT1, CD302, CSTB, TACC3, CRLF1, DAPP1, ANGPT1, IL24, TIMD4, ZBTB17, EZR, CCL11, CETN2, CD300LG, CCL15, RBP2, ERBIN, ANPEP, F3, EPHB6, MPO, NOS3, STXBP3, CD5, EPCAM, ITGB5, NUB1, CXCL6, LBP, BAMBI, IL7R, MFAP3, IL1R1, HSPA1A, DNER, PON3, PTN, IL1RAP, METAP1D, C4BPB, CA1, CLUL1, GUCA2A, CBLIF, PLA2G15, NME3, ZBTB16, CDSN, IL10RA, GPKOW, MCAM, NECTIN4, ITM2A, FCRL6, DCTN2, CORO1A, CLPS, CANT1, CPB1, ICA1, WFIKKN2, CNTN3, NOMO1, FOLR3, ICAM5, NOTCH1, DSG3, OMD, KYNU, VAT1, ADCYAP1R1, MEGF9, AOC3, DPP4, ITGB1BP2, DCN, STX6, CEACAM3, PCDH1, LYN, GRPEL1, MAP4K5, MMP7, CNTN1, RBKS, NPDC1, IL18R1, OBP2B, COL1A1, CD163, GOLM2, FCN2, PRKCQ, TSLP, TPT1, ADGRB3, WASF1, SKAP1, STIP1, CD46, S100A4, CLSTN2, IL4, ADAM15, BOC, AMIGO2, GGH, ANGPTL7, NCR1, LGMN, ENAH, MGMT, FGF21, SLITRK2, GRK5, ADGRE5, TXLNA, RP2, CXCL12, MFGE8, VTA1, PDGFRA, CA5A, CCDC80, KLK8, TIGAR, MVK, MZB1, NELL1, APOM, IGFBP3, CNTNAP2, PPCDC, GKN1, IL2RA, ARHGAP1, PRDX1, FLT3, FXYD5, AMY2A, IL7, TNFRSF10C, GDNF, CD84, APEX1, LEFTY2, SERPINA12, PDCD1, SSC5D, KLB, PGF, ULBP2, AGR3, NECTIN2, TFF2, CLEC10A, HS3ST3B1, ITGA5, FAP, CDHR1, PBLD, TSHB, EBAG9, LY96, NAMPT, MRPL46, IL10, IL17RA, WIF1, AKT3, DPEP1, SIGLEC9, LAIR2, CA14, CLEC6A, FST, CDH6, IL33R, CGA, PPP1R9B, IL19, TFF1, NRP2, CRISP2, CD209, NSFL1C, CCL25, AXL, SUMF2, LYAR, COMT, CDH1, SPINT2, CEP20, CHIT1, COPE, PAPPA, ROR1, GP6, ST6GAL1, OSM, MOG, BID, CCN3, CPA2, STK24, ENPP5, CDKN2D, KEL, IGF2R, IL13, PFDN2, MAX, DECR1, ATG4A, RNASET2, QDPR, ACAN, IKZF2, SLAMF6, GZMB, PLA2G1B, IL12RB1, SCAMP3, CIAPIN1, NUDT5, CLSTN1, EPHB4, GGA1, GAS6, CXCL17, CELA3A, PRTFDC1, RTBDN, PRSS27, LRP11, CCS, FCRL3, TGM2, HYAL1, BANK1, GGT5, MFAP5, GFRA1, DPP6, SULT2A1, CLPP, SPP1, PVR, ROBO1, IFNGR1, PDGFA, CDH17, METAP1, TNFRSF11A, KDR, IDS, HAO1, GFER, TGFB1, KLK12, DNMBP, SORCS2, CD244, SCGB1A1, IL13RA1, CLEC14A, EPS8L2, CCL26, CTSH, CCL23, GGT1, SIRT2, STK4, MAVS, CRHBP, HSPG2, CD109, SLC27A4, PTS, SEZ6L2, MEPE, PROC, VSTM2L, ARHGEF12, MED18, IPCEF1, RTN4R, KLRB1, TPMT, SIGLEC7, GPNMB, HTRA2, FADD, RABEPK, PAM, PNLIPRP2, CHEK2, SPINK5, CNTN2, TYMP, IL11, BGN, IL12B, MTPN, MB, AHSP, TNFAIP8, GYS1, SERPINB5, NTRK2, MYOC, CTSD, CAMKK1, CD200R1, BST1, CCL3, XRCC4, TNFSF13, ACE2, NXPH1, BLMH, PDCD5, EGLN1, PLPBP, HAVCR1, AHCY, PTK7, NFATC1, CES2, WFIKKN1, NDRG1, KLK13, ANXA5, DKK3, RARRES2, PAG1, EPHA2, CDHR2, DUOX2, ACY1, SSB, IL6R, IL17A, PRL, TBC1D17, PRSS8, EDIL3, SMOC1
